Paper: PMC5525584
Gene lists read by software from the paper's tables and supplementary files (Rummagene). Names were converted to human gene symbols, whatever the organism studied; row order is not kept.

Column: etm-14-02-1409.nxml--Gene
Caption: differential gene expression in 128 genes involved in cell cycle regulation, expression and differentiation (**Table III**)  Differentially-expressed genes in the major GO categories identified in AGS cells following treatment with HC extractsBIRC5KPNA2CDC20CDKN1ARB1ANAPC2
Genes (6): ANAPC2 BIRC5 CDC20 CDKN1A KPNA2 RB1
